Paper: PMC10314951
Gene lists read by software from the paper's tables and supplementary files (Rummagene). Names were converted to human gene symbols, whatever the organism studied; row order is not kept.

Column: 41698_2023_Article_414.pdf-13-UGT1A8
Genes (20): CDKN2B, BMP3, RIOK3, SPIB, SLC25A34, GBA3, UGP2, SPPL2A, EDN3, RELL1, MEP1B, TMEM37, MMP28, BEST4, SMPDL3A, CNNM2, PADI2, ETFDH, CCDC68, HIGD1A

Column: 41698_2023_414_MOESM2_ESM.pdf-4-Genes
Caption: The study flowchart is depicted in Fig. **1**  Supplementary Tables and Figures
Genes (38): DDX20, NEK2, NOM1, WDR5, OTUD6B, ESPL1, LMNB1, PDIA5, RUVBL1, TMEM39B, CPLX1, URB2, SLC9B2, LYN, PARP1, KCNJ8, IGDCC4, MTHFD1, YDJC, ZNF850, RPL7, SMARCC2, MB21D2, SLC28A3, NCAPH, MCM7, TRIM28, RAB15, TMEM41A, MTHFD2, PAK6, BMP7, CHSY3, POP1, EIF3B, TFAP2C, DKK1, GAL

Column: 41698_2023_414_MOESM2_ESM.pdf-5-MCM3
Caption: The study flowchart is depicted in Fig. **1**  Supplementary Tables and Figures
Genes (41): EGFL6, REEP6, MELK, GRINA, LAPTM4B, NDC80, CFAP263, BYSL, MICB, HPRT1, GALNT6, DTL, ODC1, HAUS6, DNMT1, BOK, SKA1, IMPDH2, DCUN1D5, THEM6, GPR137B, LBH, EIF3C, NUDCD1, CDCA8, IGFBP2, PSTPIP2, PUS7, TTC7B, C2CD4A, C1orf216, MMP19, HJURP, PCED1B, GAS2, CHN1, TMEM147, RPP40, TTK, RAD54B, PTDSS1

Column: 41698_2023_414_MOESM2_ESM.pdf-6-AHCY
Caption: The study flowchart is depicted in Fig. **1**  Supplementary Tables and Figures
Genes (41): TRIP6, RMDN2, SARAF, SLC9A2, RSRP1, CDHR2, GK, RACGAP1, PSD3, ANLN, DDIAS, STAM2, SPIN4, FEM1C, MAD2L1, TNFRSF14, CAST, SULT1B1, CENPW, EPS8L2, LOXL1, CAMK2N1, LPCAT1, LIPG, RASSF6, OSR2, ENTPD5, STAP2, WASF1, GLRX, SH3D19, GPER1, GPT, DEFA6, CCDC186, DPP10, SELENBP1, CD58, LYRM7, EHF, MMP7
